Paper: PMC6423920
Gene lists read by software from the paper's tables and supplementary files (Rummagene). Names were converted to human gene symbols, whatever the organism studied; row order is not kept.

Column: Table_7.XLSX-Table_S7-Unnamed_3
Caption: genes by the most recent blood pressure GWAS study (2). Moreover, many hypertension/CAD genes (**Supplementary Table 7**)  Click here for additional data file
Genes (89): ABCB8, ABHD16A, ACAD10, AGAP3, AIF1, ALDH2, APOM, ARHGAP42, ARL3, AS3MT, ASIC3, ATG9B, ATP2B1, ATP5MK, ATXN2, BAG6, BORCS7, BRAP, C4A, C4B, C6orf47, CACNB2, CAPZA1, CCHCR1, CDK5, CNNM2, CSNK2B, CTSZ, CYP17A1, CYP21A2, DDAH2, ERP29, FASTK, FES, FGF5, FURIN, GALNT4, GPANK1, GUCY1A1, H1-2, H1-6, H2AC6, H2BC3, H3C3, H4C1, H4C3, HDDC3, HECTD4, HFE, HLA-DQA1, HLA-DQB1, HLA-DRB1, HLA-DRB5, HSPA1B, KCNH2, LY6G5C, LY6G6C, MAN2A2, MAPKAPK5, MOV10, MSH5, NAA25, NOS3, NPR3, NT5C2, PHETA1, PLCE1, POC1B, PPM1J, PRDM8, PRRC2A, RCCD1, RHOC, SFXN2, SH2B3, SLC39A8, SLC4A2, SLC68A1, SOX6, ST7L, TAFA3, TCTN1, TMEM116, TMUB1, TRAFD1, TRIM38, UNC45A, WBP1L, ZNF831

Column: Table_5.XLSX-Table_S5-Unnamed_1; Table_4.XLSX-Table_S4-Supplement_Table_S4_Key_driver_analysis_KDA_of_BP-associated_supersets_in_cardiac_muscle_artery_adipose_blood_liver_brain_kidney_and_PPI_networks
Caption: also retrieved gene essentiality information (42) from an exome sequencing study of 60,706 humans (**Supplementary Table 5**)  Click here for additional data file
Genes (292): AACS, ACTA1, ACTA2, ACTB, ACTN1, ACTN3, ADM, AGBL3, AGPAT2, AKAP1, AKAP12, AKR1C3, AKT1, ANXA3, AOX1, APAF1, APOB, AQP9, AR, ARHGDIB, ATF6B, ATP5MC1, AURKA, BCL2, BCL3, BCR, BIRC5, BMP2, BMPR1A, BMPR2, BMX, BRCA1, BRMS1, BTK, BUB1B, C1QB, C1QC, CALD1, CCDC71, CCNA2, CCNB1, CCR7, CD2, CD44, CDCA8, CDKN3, CFB, CHCHD2, CKAP2L, CLCN3, COL1A1, COL3A1, COL4A1, COL4A2, COL6A3, COMT, COX4I1, COX5B, COX6B1, COX6C, COX7B, COX7C, CSTB, CTSB, CTSZ, CYBA, CYC1, CYTL1, DDIT4, DDR1, DHCR24, DHRS7, DLST, DNAJC7, DOK3, DST, DUSP1, DUSP5, E2F8, EAF2, EGFR, ELOVL6, ENG, EP300, EPDR1, EPHX2, ESR1, EZR, FAH, FASN, FBN1, FCER1G, FDFT1, FERMT2, FERMT3, FGFR1, FGG, FN1, FSHB, FTH1, FYN, GAB1, GABARAP, GABARAPL2, GIGYF2, GMDS, GNAS, GNB1, GNB2, GNG7, GPAM, GPD1, GPN3, GPX4, GRB2, GRHPR, GRM5, GRN, GYS1, H2AC6, H2AX, H2BC12, H2BC14, HBB, HCK, HDAC3, HDAC5, HFE, HIPK2, HLA-A, HLA-B, HLA-C, HLA-G, HMOX1, HRAS, HSP90AA1, HSPH1, IFITM1, IFITM3, IFNAR2, IGF1R, INSR, IRS1, ITGA11, ITGA5, ITGAL, ITGAV, ITGB1, ITGB2, ITGB3, KIF15, KIF2C, KIT, KLHL41, KRT8, KYAT3, LAMB2, LAMC1, LBP, LCK, LCP2, LGALS3BP, LITAF, LOX, LOXL1, LOXL2, LSM1, LSM2, LSM3, LSM7, LTBP1, MAFG, MAP1LC3B, MAPK1, MAPK14, MCEMP1, MCUB, MDM4, MECR, MFF, MIDN, MNDA, MSH2, MSMO1, MSN, MYL1, MYL11, MYL2, MYL9, MYPN, NAMPT, NDUFA1, NDUFA2, NDUFS3, NDUFS5, NDUFS6, NFIL3, NOTCH1, NOTCH2, NOTCH3, NR2F2, NR3C1, NTS, OPN3, PBX2, PC, PCNA, PDXK, PIK3R1, PIK3R5, PIM1, PKD1, PKLR, PML, PON1, PPP3R1, PRC1, PRKACA, PRKAR1A, PRL, PRMT1, PSAP, PSME1, PTK2, PXDN, PXN, PYGL, RAC2, RAF1, RBM3, RBPJ, RBPMS, RELA, S100A4, SASH1, SERPINA9, SERPINB1, SERPINE1, SERPINH1, SFPQ, SHC1, SHMT1, SLC2A3, SLC2A4, SLC2A5, SLC39A7, SMN1, SNRPE, SPAG5, SPARC, SPTBN1, STEAP4, SVIL, TAGLN, TBC1D10C, TGFBR1, TGFBR2, TIMP1, TIMP2, TJP1, TKT, TLN1, TNNC1, TNNC2, TNNI2, TNNT1, TNNT3, TOP2A, TP53, TPM1, TPM2, TPM3, TPP1, TPX2, TRAM2, TRIP13, TRPC3, TSC2, TSC22D3, TTN, U2AF1, UPF1, UQCR11, UQCRQ, VAV1, VCAN, VIPR1, VPS33A, VTN, ZC3H7B, ZFP36, ZMYND15
